Gene lists read by software from the paper's tables and supplementary files (Rummagene). Names were converted to human gene symbols, whatever the organism studied; row order is not kept.

Genes (330): IL13, AKT1S1, IL33, IFNL1, FAM3B, ITGA11, PFDN2, CDCP1, CLEC4D, IRAK1, FXYD5, TNFSF11, DSG3, CXCL5, SCARA5, DDR1, VEGFA, HMOX2, NTRK3, MSR1, TREM1, ARTN, GPNMB, MDGA1, RGMA, HSD11B1, EIF4G1, JAM2, CLEC4A, PPP1R9B, PRTG, UBE2F, CDH3, GSTP1, IL12B, GBP2, PSG1, CRIPTO, CXCL6, CTSS, SIRT2, ROBO2, HAGH, CXADR, IMPA1, SMPD1, IL4, IRF9, CCL23, CD8A, VSTM1, TNF, EIF4B, SULT1A1, KRT19, NTRK2, CRIP2, CADM3, NRTN, FRZB, FGF19, ITM2A, TNFRSF9, FCAR, NCAN, HSP90B1, LAT, EDA2R, GDNF, KITLG, RSPO1, CD83, CST5, FKBP7, LTBP3, DPP10, ANXA10, CD28, CD302, ADGRB3, FGF2, ISLR2, LAIR2, TNFRSF11B, GFRA3, ACVRL1, PLXNA4, DGKZ, CCL2, MAD1L1, EREG, NDRG1, KPNA1, CXCL9, TNFSF12, ICA1, PSME1, PLA2G10, RPS6KB1, ABHD14B, PMVK, RGMB, CLEC4G, CD6, SH2B3, MGMT, CLEC6A, FKBP5, CCL19, SMOC1, NGF, SIT1, ITGA6, TGFA, SLAMF1, TMPRSS5, CCL25, KIFBP, IL17C, NCR1, ATP6V1F, HCLS1, IFNLR1, TUBGCP5, NRP2, EZR, IL10, PVR, CARHSP1, MANF, DEFB4A, DCTN1, IL10RB, HNMT, TSLP, CD200, PPP3R1, LEPR, CERT1, LAG3, FGFR2, LIF, GLB1, PRDX5, STC1, S100A12, CD40, PRDX1, CCL7, TNFRSF21, LIFR, SCARB2, IL6, BACH1, CCL28, CLEC4C, PADI2, CKAP4, CCL8, SIGLEC1, PLXNB3, IL2, CXCL8, DFFA, CLEC7A, SMOC2, CCL4, MAPT, PAEP, IL3RA, ING1, TNFSF14, CD300LF, NFATC3, IKZF2, BTN3A2, GZMA, SPRY2, CD5, CDH15, LAYN, NEFL, FCRL3, TRAF2, TPPP3, CRADD, DPEP2, CLEC1B, CDH17, KIR2DL3, TPSAB1, FCRL6, NMNAT1, NXPH1, ITGB6, FUT8, TANK, FLRT2, FHIT, PTPN1, DAPP1, EPHA10, SRP14, NTF3, CCL13, UNC5C, KLRD1, TNFSF10, NTF4, PDGFRA, GGT5, WFIKKN1, CDSN, BST2, IL17A, CXCL1, EDAR, LXN, IRAK4, IL10RA, AOC1, CD38, TRIM5, RNF31, CSF2RA, TNFRSF13C, CETN2, CD63, LAMP3, CXCL12, IFNG, IL7, CCL20, EGLN1, GALNT3, PTS, LTA, PTH1R, NF2, ECE1, PLXNB1, CD274, WWP2, NAAA, ASAH2, EIF5A, CNTNAP2, SFRP1, CD244, CD33, OSM, CXCL10, CCL3, CD300C, AXIN1, CCL11, DUSP3, IL20RA, KLB, CCL27, CTF1, EFNA4, RIGI, IL15, CPA2, SPOCK1, IL5, DRAXIN, DCBLD2, PHOSPHO1, IL12RB1, TNFRSF12A, IFI30, STAMBP, MASP1, IL18, KYNU, NAA10, CLEC10A, HEXIM1, SNCG, NPM1, IL2RB, ZBTB16, CRTAM, PSIP1, CPM, CX3CL1, IL32, ILKAP, MILR1, PIK3AP1, HGF, PRKCQ, RBKS, DPEP1, PRTFDC1, CLSTN1, MMP10, MATN3, BIRC2, ADA, VWC2, ADAM15, DNER, CXCL11, PRDX3, JUN, CNTN5, SRPK2, TBCB, CD200R1, KIRREL2, SH2D1A, AARSD1, BCAN, CDH6, CEACAM3, ARNT, EPHB6, TNR, CTSC, TRIM21, LY75, SCARF2, ASGR1, LILRB4, NBL1, AREG, CSF1
Column: 41398_2025_3469_MOESM3_ESM.xls-Supplementary_Table_S2_olink_re-Supplementary_Table_S2_Olink_Result

Paper: PMC12284110
